Paper: PMC5369223
Source: Rummagene, which extracts columns of genes from supplementary tables. Genes are given as human symbols even where the study used another organism, and not in the table's order.

Column: 12864_2017_3645_MOESM1_ESM.xlsx-Table-S1-Unnamed_4
Caption: We identified 655 PFEs distributed among **1**  UCSC genomic coordinates and zebrafish gene IDs (Ensembl) of intronic PFEs identified in genome-wide analysis. This table provides the location of the PFEs identified in both the zebrafish and human genomes. Where multiple PFEs in zebrafish map to the same location in the human genome these are highlighted in yellow. (XLSX 48 kb)
Genes (174): ACACA, ACBD6, ADAMTS6, ADGRL2, ADK, AFF2, AFG1L, AGAP1, AGBL4, AKAP6, AP3B1, ARHGAP15, ARID1A, ARX, ATF2, ATP9B, B3GALT2, BCAS3, BCL11A, BCL11B, BNC2, BRIP1, C10orf67, CACHD1, CACNA1A, CADM1, CADPS2, CAMTA1, CCDC178, CDIN1, CEP112, CERKL, CHD7, CHM, CLYBL, CNNM2, CNTLN, CTNND2, CUX2, DACH1, DACH2, DBX1, DENND1B, DERA, DHX9, DNAH11, DPYD, DST, DYNC1I2, DYRK1A, EBF1, EBF2, EBF3, EHBP1, ELK3, ESRRG, EXOC6, EYA1, FAF1, FAT4, FOXA2, FOXN3, FOXP1, FOXP2, FOXP4, FTO, GATA3, GBF1, GDF6, GLI3, GRIA3, GTF2A1, HAT1, HDAC9, HHIP, HNF1B, HOXA3, HOXB3, HOXC11, HOXC5, IKZF1, IQCH, JARID2, KCNMA1, KIAA0825, KIF16B, KLHL32, LCORL, LDB2, LMO1, LMO3, LMO4, LMX1B, LRBA, LRMDA, LRPPRC, MAP2K5, MAP3K20, MCTP1, MECOM, MEIS1, MEIS2, MIPOL1, MPPED1, MRPS9, MSI2, NBEA, NDUFS4, NFIA, NKX1-1, NPAS3, NRIP1, NRXN2, OTP, OTX2, PAX2, PAX3, PAX6, PBX1, PBX3, PHF14, PIBF1, PITX2, PKNOX2, POLA1, POU4F2, POU6F2, PRDM6, PROX1, PTCH1, QTMAN, RALGAPA1, RBFOX1, RBM33, RCN1, RNF220, ROBO2, RORA, RUNX1T1, RUNX3, SATB1, SCAPER, SDCCAG8, SETD3, SLIT3, SOX5, SOX6, SUPT3H, TBX20, TCF12, TCF4, TCF7L2, TENM2, TENM3, TENM4, TFAP2A, TMEM260, TOX, TOX3, TRPS1, TSHZ1, TTN, UBE3C, USH2A, USP45, ZBTB16, ZEB2, ZFHX3, ZFHX4, ZFPM2, ZNF362, ZNF423, ZNF536, ZNF827

Column: 12864_2017_3645_MOESM11_ESM.xlsx-Table-S9-Unnamed_4
Caption: alignments between non-homologous genes were discarded (10 PFEs located in 7 alignments, Additional file **11**)  PFEs discarded from the genome-wide analysis. PFEs identified in non-homologous genes in the human and zebrafish genomes, removed from the genome-wide analysis. (XLSX 9 kb)
Genes (6): ADAMTS2, NAALADL2, NFE2L2, PSMB7, PTPRN2, ZNF511
